Paper: PMC5989367
Source: Rummagene, which extracts columns of genes from supplementary tables. Genes are given as human symbols even where the study used another organism, and not in the table's order.

Column: 12881_2018_614_MOESM1_ESM.docx-0-Genes
Caption: Japanese, and Korean. The following 8 loci were selected for investigation in this study: KCNQ**1**  Table S1 Summary of the single nucleotide polymorphisms (SNPs) investigated in this study. Table S2 Primer sequence, PCR product size, and annealing temperature for HRM assay of designated SNPs. Table S3 Primer sequences of SLC30A8 (rs13266634) used for PCR-RFLP method. (DOCX 27 kb)
Genes (7): CDKAL1, HHEX, KCNQ1, MTNR1B, SLC30A8, TCF7L2, UBE2E2

Column: 12881_2018_614_MOESM1_ESM.docx-1-Gene
Genes (6): CDKAL1, HHEX, KCNQ1, MTNR1B, TCF7L2, UBE2E2
